Paper: PMC10722354
Gene lists read by software from the paper's tables and supplementary files (Rummagene). Names were converted to human gene symbols, whatever the organism studied; row order is not kept.

Column: v1.xml-Table_2-Cytokine
Genes (12): IL17A TNF IL4 IL9 IL2 CCL5 IL7 IL5 IL6 IFNG IL13 IL10
